Paper: PMC5842500
Source: Rummagene, which extracts columns of genes from supplementary tables. Genes are given as human symbols even where the study used another organism, and not in the table's order.

Column: 12035_2017_477_MOESM2_ESM.xlsx-1-List_of_genes
Caption: Eight works listed in Table **2**  The table contains 3 separate lists of deregulated genes for PSC, NSC and neurons which were used in Consensus Pathway Data Base to retrieve GO terms and signaling pathways. The table also contains lists of genes overlapping between genes reported in more than one high throughput study. (XLSX 96 kb)
Genes (734): AAMDC, AASS, ABCA1, ABHD12B, ACACA, ACAT1, ACBD7, ACE2, ACO2, ACOT2, ACOT4, ACSL4, ACTA1, ACTC1, ACVRL1, ADAR, ADCY8, ADGRG6, ADH5, ADIPOR1, ADM, AFAP1L1, AGGF1, AGRN, AIF1, AIFM1, AJAP1, AJUBA, AK3, AKR1C2, ALDH7A1, ALPG, ALPK2, ALPP, AMPD3, ANGPT2, ANGPTL4, ANK1, ANKLE1, ANKRD7, ANXA1, ANXA2, ANXA3, AP2A2, AP2B1, AP2M1, APCDD1L, APOA2, ARHGAP1, ARHGAP24, ARID5B, ARRB1, ARRDC4, ARSL, ASXL1, ATF7, ATIC, ATM, ATP11A, ATP1A2, ATP1B2, ATP2C1, ATP5F1A, ATP5F1B, ATP8B3, AXL, B3GNT2, B4GALT5, BAMBI, BBS9, BCCIP, BCR, BDNF, BICD1, BID, BNC2, BOC, BST2, BTF3, BTN3A2, C1RL, C5, C7, C7orf57, CAD, CALB1, CALCR, CALCRL, CANX, CAPN2, CAPN6, CASP3, CASP7, CASP8, CASP9, CAT, CBR3, CCDC125, CCDC177, CCKBR, CCL26, CCM2L, CCR1, CD19, CD70, CD82, CD9, CD93, CDH11, CDH6, CDKN1A, CDKN2B, CFL1, CFLAR, CHCHD2, CHD4, CHRDL1, CHST13, CHST9, CHSY3, CITED2, CLC, CLCNKB, CLDN14, CLDN6, CLDN7, CLEC2A, CLTC, CLU, CNN1, CNR1, CNRIP1, CNTNAP2, COCH, COL15A1, COL3A1, COL5A1, COL5A2, COLEC12, COMMD7, COMT, COQ8A, COX6B2, COX7A1, COX7A2, COXFA4, CPED1, CPSF2, CPT1A, CPT2, CRABP2, CRIP2, CRLF1, CRYZ, CS, CSAG1, CSH1, CSRP1, CST2, CST4, CSTF3, CTBP2, CTHRC1, CTSD, CTTN, CYB5R3, CYFIP1, CYP1B1, CYP2S1, CYTL1, CYYR1, DACH1, DACT1, DAG1, DAP3, DDR1, DDR2, DDX60, DEFB115, DENND2D, DEPDC1, DESI2, DKK1, DLD, DLK1, DLX5, DMD, DNM3, DPM1, DPPA3, DPYSL4, DPYSL5, DRC11, DSCAM, DUSP15, DUSP3, DYNLT3, ECEL1, ECHDC3, ECHS1, ECM1, EFEMP2, EFNA5, EGFLAM, EIF2AK4, ELAVL1, ELF3, EMC10, EMP1, ENC1, EPHA4, EPHA7, ESAM, ETV4, ETV5, FAF2, FAM149A, FAM184A, FAM24B, FAR2, FBN2, FDFT1, FERMT1, FGF13, FGF19, FGF2, FGFBP3, FH, FKBP11, FLOT1, FLOT2, FLRT1, FLRT3, FLVCR2, FOXC1, FRZB, FZD2, FZD4, FZD5, GABBR2, GABRB3, GABRG2, GADD45B, GAK, GALR2, GALT, GAMT, GAP43, GAPDH, GASK1B, GATA4, GCGR, GCNT1, GCNT2, GCNT4, GDF3, GDF6, GIPR, GJD2, GLT1D1, GNA12, GNAI2, GPC3, GPD2, GPKOW, GPR37, GPX1, GREB1L, GRIPAP1, GRPR, GSR, GSTM2, GSTO1, GSTT1, H1-1, H1-2, H3C7, HADH, HAND1, HAPLN1, HAPLN3, HAS2, HAS3, HCK, HENMT1, HERC5, HGS, HGSNAT, HIBADH, HIF3A, HLA-C, HLA-DQB1, HM13, HMGB3, HMGCS1, HNRNPDL, HOXB2, HOXB6, HPDL, HS6ST2, HSD17B10, HSD17B4, HSP90AA1, HSP90AB1, HSPA2, HSPA5, HSPA9, HSPB8, HSPD1, ICA1L, ID1, ID2, ID4, IDH3B, IDO1, IFI16, IFI44L, IGDCC3, IGF2, IGFBP7, IL2RB, IL7R, IMPDH1, INSIG1, INTS6, ISL1, ITGA11, ITGA9, IZUMO2, JADE1, JCAD, JPH4, JUN, KCNC3, KCND1, KCNJ3, KCNJ5, KCP, KHDRBS3, KIF19, KIF3B, KLF4, KLF6, KLHL4, KNDC1, L1TD1, LAMC1, LAMC3, LAYN, LCP1, LEF1, LEFTY1, LEFTY2, LGALS3BP, LHX2, LHX4, LINGO3, LIX1, LMNA, LMO2, LOX, LOXL1, LRAT, LRATD2, LRFN5, LRIG3, LRP10, LRP1B, LRRC4B, LRRC61, LRRN3, LRRTM1, LSM10, LTBP2, LY6H, LYN, LYNX1, LYPD6B, MAB21L1, MAB21L2, MAEA, MAGEA1, MAGEA4, MAGEA6, MAGEA8, MALL, MAN1A1, MAP1LC3C, MAP2, MCTS2, MDGA2, ME1, MED12L, MID1IP1, MME, MMP28, MN1, MORC4, MSH2, MSH6, MT-CO2, MTA1, MTERF3, MTHFD1L, MX2, MYH10, MYH14, MYH9, MYL7, MYO19, MYO6, MYOZ1, NAALADL1, NDRG4, NDUFA9, NDUFS8, NEBL, NEDD9, NEIL1, NEK9, NELL2, NFE2L3, NFKB2, NHLRC1, NIPA1, NIPAL3, NKX2-5, NLRP12, NNT, NOCT, NPNT, NPPB, NR2F2, NR3C1, NR5A2, NRIP3, OGDHL, OLFM1, ORM1, OSR1, OTUD5, OTX1, OXA1L, OXCT1, P2RX2, PA2G4, PAK1IP1, PALLD, PAMR1, PAPSS1, PAQR6, PAX6, PAX8, PCDH10, PCDH11X, PCDH11Y, PCDH15, PCDHA5, PCDHB13, PCDHGA10, PCDHGA2, PCDHGA3, PCDHGB5, PCDHGB7, PCDHGC4, PCK2, PCSK9, PCYOX1, PDE4B, PDGFA, PDGFRA, PDHB, PDPN, PDRG1, PFKFB3, PFKM, PHB1, PHF19, PHF20, PHLDB2, PIM2, PIMREG, PITX1, PITX2, PKIB, PLAGL2, PLCB2, PLEKHB1, PLK2, PLVAP, PLXDC1, PM20D2, POFUT1, POLR3K, PON3, POU5F1, POU5F1B, PPIC, PQBP1, PRDX1, PRDX2, PRDX6, PRICKLE1, PRKCA, PRKCZ, PRKDC, PROM2, PROS1, PRRT3, PRSS1, PRSS21, PRSS3, PRSS8, PSMD12, PSMD13, PSMD2, PSMD5, PTH2R, PTPRD, PUDP, PXYLP1, PYCR2, PYGL, QNG1, RAB17, RAB20, RAB35, RAB5A, RALA, RAN, RARRES2, RAX, RBBP5, RBM11, RENBP, RESF1, RFC2, RFC4, RGMA, RHOB, RIC1, RIGI, RIPOR2, RLN2, RNASE1, RNF145, RNF2, RNF212, RORB, RPL35, RPL39L, RPS24, RPS6KA3, RPS7, RWDD2B, S100A10, S100A11, S100A4, S100A6, SACM1L, SAMHD1, SAT1, SCG2, SCG5, SCML1, SCNN1A, SCUBE1, SCUBE3, SDC2, SDK2, SEL1L3, SEMA3E, SEMA6A, SEMA6D, SEPTIN5, SEPTIN6, SERPINE2, SERPINF1, SFN, SFRP1, SFT2D3, SGK1, SH2D3C, SH3BGR, SH3BP4, SHTN1, SIX3, SKA3, SLC16A10, SLC25A3, SLC2A8, SLC35A2, SLC7A1, SLC7A14, SLC7A3, SLC7A5, SMC3, SNCG, SOBP, SOD1, SOX17, SOX30, SOX4, SOX5, SOX8, SPATA13, SPIDR, SPOCK1, SPP1, SPRY4, SRM, SRRM4, ST3GAL1, STAC, STAT1, STAT2, STING1, STMN1, STRA6, SUCLG2, SUGT1, SUSD2, SVEP1, SYNGR1, SYNJ2BP, TAFA5, TAGLN3, TARDBP, TASOR2, TBC1D15, TBC1D16, TBC1D23, TBR1, TBX1, TBX15, TBX18, TBX3, TCEAL7, TCL1B, TEK, TESC, TFAP2A, TFE3, TFF1, TFPI, TFPI2, TGFB1, TGFBI, THBS1, THBS2, THUMPD3, TIMM17B, TIMP2, TM7SF2, TM9SF4, TMC8, TMEM132C, TMEM200B, TMEM201, TMPRSS2, TMSB15A, TNFRSF8, TNIK, TNNC1, TNNT2, TNS2, TOP2A, TOP2B, TP53I11, TP53I3, TPM1, TPX2, TRIM22, TRIM35, TRIM38, TRIM5, TSPYL2, TSPYL5, TTC39C, TWIST1, TXLNA, TXNRD2, TYW3, UAP1L1, UBE2M, UBE2N, UCKL1, UQCC1, UQCRC1, UQCRC2, UQCRFS1, USP31, USP8, UTF1, VASH2, VCL, VEGFD, VENTX, VIM, VLDLR, VSNL1, VWA1, WDR72, WLS, WNT3, WNT8B, WSCD1, WWTR1, XPO1, XRN2, YBX3, YWHAE, ZEB2, ZFP42, ZFP57, ZGPAT, ZNF136, ZNF16, ZNF208, ZNF22, ZNF257, ZNF280D, ZNF311, ZNF471, ZNF503, ZNF521, ZNF562, ZNF586, ZNF597, ZNF619, ZNF717, ZNF75D, ZSCAN10, ZSCAN2

Column: 12035_2017_477_MOESM2_ESM.xlsx-1-Overlapping_genes
Genes (111): ACACA, ACTN4, ADAMTS12, ADAMTS9, AHNAK, ALDH1A3, ALDH9A1, ANGPTL4, ANTXR1, ARHGAP6, ARPP21, AXL, C1R, CCDC80, CFB, CFH, CFL1, COL12A1, COL16A1, COL1A1, COL1A2, COL21A1, COL25A1, COL3A1, COL4A1, COL5A1, COL5A2, COL6A2, COL6A3, COL6A6, COMT, CSE1L, CTSK, CYTL1, DAAM1, DCTN1, DDR2, DLK1, DLL1, DNM1L, DOK5, DPYSL5, DRD2, EDA, EFEMP2, EIF2S1, EIF3F, ELN, EMILIN1, EMILIN2, EXO1, FABP7, FBLN1, FKBP10, GORASP2, GPX1, GPX8, GRN, GSTO1, HADHA, HGF, HK1, HSPG2, HSPH1, ITGA11, LPCAT3, MAN1A1, MCM7, MFAP2, MMP13, MMP14, MMP16, MMP2, MRC2, MYEF2, MYL6, NID2, NPNT, PARVA, PGK1, PLAGL1, PRDX1, PRDX3, PRDX6, PSMD5, PTGIS, PTPRG, RAD51, RAD52, RARG, RARS1, RGS4, RPL29, RTKN, RTN4, S100A11, S100A4, SDC2, SDC4, SERPINA3, TARS1, THBS1, TLN1, TMEM119, TNS2, UGDH, UTRN, VIM, XRCC5, ZIC2, ZYX

Column: 12035_2017_477_MOESM2_ESM.xlsx-1-Unnamed_11
Genes (452): AAMDC, AASS, ABCA1, ACACA, ACBD7, ACOT2, ACSL4, ACVRL1, ADCY8, ADGRG6, ADM, AFAP1L1, AGGF1, AJUBA, ALPK2, AMPD3, ANGPT2, ANGPTL4, ANK1, ANKRD7, ANXA2, ANXA3, ARHGAP24, ARID5B, ARRDC4, ARSL, ATF7, ATP11A, ATP1A2, ATP1B2, ATP8B3, AXL, B3GNT2, B4GALT5, BAMBI, BBS9, BCR, BDNF, BICD1, BNC2, BOC, BST2, BTN3A2, C1RL, C5, C7, CALCR, CALCRL, CANX, CAPN6, CASP3, CCDC125, CCDC177, CCKBR, CCR1, CD70, CD82, CD9, CD93, CDH11, CDH6, CDKN1A, CDKN2B, CFL1, CHRDL1, CHSY3, CITED2, CLCNKB, CLU, CNN1, CNTNAP2, COCH, COL15A1, COL3A1, COL5A1, COL5A2, COLEC12, COMMD7, COMT, COQ8A, COX6B2, CPED1, CPT1A, CRABP2, CRIP2, CRLF1, CRYZ, CSRP1, CSTF3, CTBP2, CTHRC1, CYFIP1, CYP1B1, CYP2S1, CYTL1, DACH1, DACT1, DAG1, DDR1, DDR2, DDX60, DEFB115, DENND2D, DEPDC1, DESI2, DKK1, DLK1, DLX5, DMD, DPYSL5, DRC11, DSCAM, DUSP15, DUSP3, DYNLT3, ECEL1, ECM1, EFEMP2, EFNA5, EGFLAM, ELAVL1, ELF3, EMC10, EMP1, ENC1, EPHA4, EPHA7, ESAM, ETV4, ETV5, FAM184A, FAR2, FBN2, FDFT1, FERMT1, FGF13, FGF2, FGFBP3, FLOT1, FLRT3, FOXC1, FRZB, FZD2, FZD4, FZD5, GABRB3, GABRG2, GADD45B, GALT, GAMT, GAP43, GASK1B, GATA4, GCNT1, GDF6, GIPR, GLT1D1, GNAI2, GPC3, GPR37, GPX1, GREB1L, GRIPAP1, GSTM2, GSTO1, HAND1, HAPLN1, HAPLN3, HAS2, HERC5, HIF3A, HLA-C, HMGB3, HMGCS1, HOXB2, HOXB6, HS6ST2, HSP90AA1, HSPA2, HSPA5, HSPA9, HSPB8, HSPD1, ID2, ID4, IFI16, IFI44L, IGDCC3, IGF2, IGFBP7, IL2RB, IL7R, IMPDH1, INSIG1, ISL1, ITGA11, ITGA9, JCAD, JPH4, JUN, KCNC3, KCND1, KCNJ3, KCNJ5, KCP, KHDRBS3, KIF19, KLF4, KLF6, KLHL4, KNDC1, L1TD1, LAMC1, LAMC3, LAYN, LEF1, LGALS3BP, LHX2, LINGO3, LIX1, LMO2, LOX, LOXL1, LRAT, LRATD2, LRFN5, LRIG3, LRP10, LRP1B, LRRC4B, LRRC61, LRRN3, LRRTM1, LTBP2, LYN, LYPD6B, MAB21L1, MAB21L2, MAGEA4, MAN1A1, MAP1LC3C, MAP2, MCTS2, MDGA2, MED12L, MID1IP1, MME, MMP28, MN1, MORC4, MSH2, MSH6, MTHFD1L, MYH10, MYH9, NDRG4, NEBL, NEDD9, NEK9, NELL2, NFE2L3, NHLRC1, NIPA1, NIPAL3, NKX2-5, NOCT, NPNT, NR2F2, NR3C1, OGDHL, OLFM1, OSR1, OTUD5, OTX1, OXA1L, OXCT1, PA2G4, PAK1IP1, PALLD, PAMR1, PAQR6, PAX6, PAX8, PCDH10, PCDH15, PCDHGA10, PCDHGA3, PCDHGB5, PCDHGB7, PCDHGC4, PCSK9, PDE4B, PDGFA, PDGFRA, PFKFB3, PFKM, PHLDB2, PIM2, PIMREG, PITX1, PITX2, PKIB, PLCB2, PLEKHB1, PLK2, PLVAP, PLXDC1, PM20D2, PQBP1, PRDX1, PRDX6, PRICKLE1, PRKCA, PRKDC, PROS1, PRRT3, PRSS8, PSMD2, PSMD5, PTH2R, PTPRD, PUDP, PXYLP1, PYGL, RAN, RARRES2, RAX, RBM11, RENBP, RGMA, RHOB, RIC1, RIGI, RIPOR2, RLN2, RNASE1, RNF145, RNF2, RPL39L, RPS6KA3, RWDD2B, S100A10, S100A11, S100A4, S100A6, SAT1, SCG2, SCML1, SCUBE1, SCUBE3, SDC2, SEL1L3, SEMA3E, SEMA6A, SEMA6D, SERPINE2, SERPINF1, SFN, SFRP1, SGK1, SH2D3C, SH3BP4, SHTN1, SIX3, SKA3, SLC35A2, SLC7A1, SLC7A5, SMC3, SOBP, SOX17, SOX5, SPATA13, SPIDR, SPOCK1, SPP1, SRM, SRRM4, ST3GAL1, STAC, STAT1, STING1, STRA6, SVEP1, SYNGR1, SYNJ2BP, TAFA5, TARDBP, TASOR2, TBC1D15, TBR1, TBX1, TBX15, TBX18, TBX3, TCEAL7, TESC, TFAP2A, TFE3, TFPI, TGFB1, TGFBI, THBS1, THUMPD3, TIMM17B, TIMP2, TM7SF2, TMC8, TMEM132C, TMEM200B, TMSB15A, TNIK, TNNT2, TNS2, TP53I11, TP53I3, TPM1, TRIM22, TRIM38, TRIM5, TSPYL2, TWIST1, TXNRD2, TYW3, UAP1L1, UBE2N, UQCC1, USP31, VCL, VEGFD, VIM, VLDLR, VSNL1, WDR72, WLS, WNT3, WNT8B, WSCD1, YWHAE, ZEB2, ZFP57, ZNF136, ZNF22, ZNF471, ZNF503, ZNF521, ZNF562, ZNF597, ZNF619, ZNF717, ZNF75D, ZSCAN10

Column: 12035_2017_477_MOESM2_ESM.xlsx-1-Unnamed_12
Genes (33): ACACA, ANGPTL4, AXL, CFL1, COL3A1, COL5A1, COL5A2, COMT, CYTL1, DDR2, DLK1, DPYSL5, EFEMP2, GPX1, GSTO1, GSTT1, H1-1, ITGA11, MAN1A1, NPNT, PRDX1, PRDX2, PRDX6, PSMD5, RPS7, S100A11, S100A4, SDC2, SOD1, STMN1, THBS1, TNS2, VIM

Column: 12035_2017_477_MOESM2_ESM.xlsx-1-Unnamed_13
Genes (27): ACACA, ANGPTL4, AXL, CFL1, COL3A1, COL5A1, COL5A2, COMT, CYTL1, DDR2, DLK1, DPYSL5, EFEMP2, GPX1, GSTO1, ITGA11, MAN1A1, NPNT, PRDX1, PRDX6, PSMD5, S100A11, S100A4, SDC2, THBS1, TNS2, VIM

Column: 12035_2017_477_MOESM2_ESM.xlsx-1-Genes_reported_more_than_once
Genes (120): ABCA8, ABCG2, ACSL4, ADGRA2, ADGRV1, ALX4, APBB2, ARHGAP18, ATP2A1, B3GALNT1, BACH2, BEX2, CALCRL, CAMK2N1, CD44, CDKN2A, CELSR2, CELSR3, CHRFAM7A, CHRND, CMKLR1, COL12A1, COL15A1, COL16A1, COL24A1, COL25A1, COL3A1, COL4A1, COL4A2, COL5A1, COL6A1, COL6A2, COL6A3, COL6A6, CREB5, CRYZ, CSRP1, CYGB, DCDC2, DDR2, DLK1, DYSF, EMILIN1, EMX2, EPHA3, EPHA7, EPHB1, EPHX2, ERRFI1, EYA4, F11R, F2RL2, FOSL2, FZD1, FZD4, FZD8, GABRB3, GLRB, GPR160, GPR37, HAPLN1, HRH2, HSPA2, HTR2A, IFI16, IFI30, IFI44, IGSF5, ISL1, ITGA10, ITGA11, LHX2, LPL, MAFB, MAP2K6, MGMT, MME, MMP2, MMP9, MYH8, NDRG4, NFIB, NUAK1, OLFM1, PAK1, PAX6, PLCB1, PLCE1, PMEL, PRICKLE1, PRKAR2B, PSAT1, PSEN2, PTGS1, RAB3C, RAC2, RIN2, RPL39L, RPS4X, SALL1, SAT1, SCRG1, SEMA3E, SEMA4D, SGCA, SP140L, STING1, STK26, SYNM, TBL1X, TBX1, TFAP2C, TMEM62, TNNT2, TP63, UBASH3B, UCHL1, VWA5A, WDR72, WFIKKN1

Column: 12035_2017_477_MOESM2_ESM.xlsx-1-Unnamed_16
Genes (9): AHNAK, COL3A1, FN1, MCM7, PFN1, RASA4, STMN1, TLN1, XRCC5

Column: 12035_2017_477_MOESM2_ESM.xlsx-1-Unnamed_17
Genes (87): AASS, ABHD12B, ACAT1, ADH5, ADM, AGGF1, AJAP1, ALDH7A1, ALPG, ANKLE1, AP2A2, AP2B1, AP2M1, ARRB1, ATF7, CASP8, CAT, CCL26, CCM2L, CDH6, CDKN2B, CFLAR, CLU, CNR1, COMT, CPT1A, CRYZ, CSRP1, DLD, DRC11, ECEL1, ECHDC3, ECHS1, ETV4, FKBP11, GLT1D1, GPC3, GPD2, GRPR, GSR, H1-1, HADH, HAS2, HENMT1, HLA-DQB1, HM13, HSD17B10, HSD17B4, HSPA2, ICA1L, IGF2, IZUMO2, KHDRBS3, LCP1, LEFTY2, LRFN5, LRRC61, LRRTM1, LY6H, LYNX1, MAGEA4, MME, MSH2, MSH6, MYO19, NEDD9, NLRP12, OTX1, PCDH11X, PCDHGA10, PCDHGA2, PCDHGB7, PCYOX1, PLAGL2, POU5F1B, PRKCZ, RARRES2, RFC2, RFC4, S100A4, S100A6, SDK2, SEMA6D, SH3BGR, SLC7A5, SUCLG2, ZNF280D
